Paper: PMC11372373
Gene lists read by software from the paper's tables and supplementary files (Rummagene). Names were converted to human gene symbols, whatever the organism studied; row order is not kept.

Column: cd-24-0006_supplemental_table_s4_suppst4.docx-0-Gene
Genes (15): BRAF, EGFR, FGFR1, FGFR2, FGFR3, FGFR4, KRAS, MAP2K1, MET, MYC, NRAS, PIK3CA, PIK3R1, PTEN, RET
